Paper: PMC10050958
Gene lists read by software from the paper's tables and supplementary files (Rummagene). Names were converted to human gene symbols, whatever the organism studied; row order is not kept.

Column: MCO2-4-e250-s004.xlsx-Data_5A-Unnamed_1
Caption: Supporting information  Click here for additional data file
Genes (15): HLA-DQA1 PRRT1 RNF5 HLA-DRB5 HLA-DRB1 LY6G5B ATF6B TAP2 VWA7 BRD2 TSBP1 HLA-DOB NEU1 CYP21A2 HLA-DQA2

Column: MCO2-4-e250-s004.xlsx-Data_5B-Unnamed_1
Caption: Supporting information  Click here for additional data file
Genes (7): HLA-DQA2 HLA-DQA1 TAP2 HLA-DRB5 HLA-DRA HLA-DRB1 HLA-DOB
